Paper: PMC11212496
Gene lists read by software from the paper's tables and supplementary files (Rummagene). Names were converted to human gene symbols, whatever the organism studied; row order is not kept.

Column: btae112_supplementary_data.pdf-1-Gene_name
Genes (44): NDUFB7, NDUFB4, NDUFA12, NDUFA10, MT-ND3, MT-ND6, NDUFB3, NDUFB5, NDUFS6, NDUFC1, NDUFS1, NDUFS2, NDUFV3, NDUFB2, NDUFS5, MT-ND5, MT-ND2, NDUFC2, NDUFA6, NDUFB6, NDUFS4, NDUFAB1, NDUFA3, NDUFV1, NDUFS8, NDUFB8, NDUFA1, NDUFA8, NDUFB1, MT-ND4L, MT-ND1, MT-ND4, NDUFA5, NDUFA2, NDUFB11, NDUFB9, NDUFA11, NDUFB10, NDUFS7, NDUFV2, NDUFA7, NDUFA9, NDUFS3, NDUFA13
